Source: Rummagene, which extracts columns of genes from supplementary tables. Genes are given as human symbols even where the study used another organism, and not in the table's order.

Genes (10): SLCO1A2, SLCO1B3, SLCO1C1, SLCO2A1, SLCO2B1, SLCO3A1, SLCO4A1, SLCO4C1, SLCO5A1, SLCO6A1
Column: JDD2014-129849.nxml--OATP
Caption: The OATPs are also characterized by a conserved 13 amino acid signature sequence (D-X-RW-(I,V)-GAWW-XG-(F,L)-L) (**Table 1**)  The human OATPs with each signature sequence region. OATP1B1 amino acids mutated during this study are bold and underlined. Source: NCBI [18]OATP1A2OATP1B1OATP1B3OATP1C1OATP2A1OATP2B1OATP3A1OATP4A1OATP4C1OATP5A1OATP6A1

Paper: PMC4209838
